Paper: PMC3891054
Gene lists read by software from the paper's tables and supplementary files (Rummagene). Names were converted to human gene symbols, whatever the organism studied; row order is not kept.

Column: v1.xml-Table_2-Unnamed_2
Genes (5): LPGAT1 PKD2L1 HIF1AN ALG14 GCKR
